Paper: PMC10053168
Gene lists read by software from the paper's tables and supplementary files (Rummagene). Names were converted to human gene symbols, whatever the organism studied; row order is not kept.

Column: EHF2-10-917-s005.docx-0-Gene
Caption: Table S6. Genotype and phenotype of uncertain clinical significance variantsCTD, conotruncal defects; LOVTO, left ventricular obstruction defects; ROVTO, right ventricular obstruction defects; AVSD, atrioventricular defects; Hex, heterotaxia syndrome; SV, single ventricle; VSD, ventricular septal defect  Click here for additional data file
Genes (13): JAG1, ODAD2, DNAH5, MYLK, DVL3, NOTCH2, FLNA, PRKD1, NOTCH1, RAI1, FOXC2, RYR3, ATRX
